Paper: PMC7005682
Gene lists read by software from the paper's tables and supplementary files (Rummagene). Names were converted to human gene symbols, whatever the organism studied; row order is not kept.

Column: 41598_2020_58747_MOESM1_ESM.docx-0-Proxy_Gene
Caption: (middle panel of Fig. 1A). The power analysis43 for the PLS model (Supplementary Table **S2**)  Supplementary Information
Genes (37): SOX5 DTNBP1 TCF4 MMP7 CNTNAP2 ANKK1 NUAK1 NECTIN2 DNAJC13 WWC1 TDP2 MET SAMD3 OXTR PBRM1 CHRNA4 CLU TBC1D7 GAB2 PICALM BDNF CDC42BPA DLD IGSF22 COMT CHRM2 MFSD6 NRCAM PALB2 NKAIN2 TOMM40 TIAM1 GRIK1 DPF3 KIAA0319 FADS3 DCDC2
